Paper: PMC8486213 (part 11 of 18)
Gene lists read by software from the paper's tables and supplementary files (Rummagene). Names were converted to human gene symbols, whatever the organism studied; row order is not kept.

Column: CAS-112-4377-s001.xlsx-Supplementary_Table_8-Unnamed_93
Caption: Research [JFCR]. Clinical information of samples analyzed in this study is shown in Table **[Link]**  Supplementary Material  Click here for additional data file
Genes (162): ADRA1B, AKT1S1, ALAS1, ANAPC11, ANGPTL4, APOBEC3G, ARSG, ATF2, ATP5MC1, ATP6V1E1, BCL10, BRCA1, CALM1, CALM3, CASP8, CBLC, CCNA2, CD81, CDC6, CDK4, CDKN1A, CHST2, CNOT6, CNR2, COL3A1, COL6A2, COQ8A, COX7A1, CPSF7, CRABP1, CRNKL1, CTF1, CTNNB1, CUL1, CYBB, DLK1, DMC1, DNAJC6, DTYMK, EFNA2, ELOB, ENTPD3, EXOSC5, FOXO1, FPR3, GNA14, GNB3, GNG12, GNRH2, GRIN2C, GSK3B, H1-0, H2AC18, H3C11, H3C3, HCRTR2, HK3, HMOX1, HTR1E, HTR2C, HYAL2, ICAM1, IFNA6, IFNAR2, IFNB1, IKBKE, IL26, ITGA5, ITPR1, KCNJ16, KCNQ4, KIF15, KIF2A, KIT, KRT13, LDLR, LIMS3, LRRC15, MAN2B1, MAP2K5, MAPK1, MAPK7, MAPK9, MC5R, MED23, MLST8, MTCH2, MYH6, NCAM1, NCK2, NDUFAB1, NFKBIA, NKX2-5, NNMT, NPY2R, NR5A2, NSL1, NUP188, NUP54, NUP88, ODC1, OR1I1, OR2A12, OR9Q2, PDE6G, PEF1, PIK3C2A, PIK3CG, PNRC1, POLB, POLR2H, PPP2CB, PRKACA, PRKACB, PRKAG1, PRKCQ, PRKDC, PRKN, PSMA1, PSMA4, PSMA5, PSMB5, PSMB7, PSMD13, PSMD7, PSME1, RAE1, RAPGEF1, RHOB, RIPK2, RNF31, ROCK2, RPL36A, RPL37A, RPS11, RPS16, RPS27, RPS27A, RPS6KB2, S100A4, SCG3, SLC4A7, SLC67A1, SNRPD2, SOS1, SRSF1, SRSF2, ST8SIA3, STX4, SYDE1, TGIF2, TLR4, TNRC6B, TOM1L1, TRIM21, TYMS, UBA52, UQCRC1, WNT3, WWP1, YWHAB, ZFPM2

Column: CAS-112-4377-s001.xlsx-Supplementary_Table_8-Unnamed_94
Caption: Research [JFCR]. Clinical information of samples analyzed in this study is shown in Table **[Link]**  Supplementary Material  Click here for additional data file
Genes (165): ACSL6, ADORA2A, ALB, ANO1, AP2A1, ARF6, ARHGAP11B, ASAP1, ATP6V0E2, B4GALT4, BCL11B, BRCA1, CALM2, CAMK4, CCRL2, CCT5, CD70, CDC27, CDK1, CDKN1C, CDKN2A, CKS1B, CLDN11, CLDN15, COL15A1, COL6A3, COX7A2, COX7C, CPA2, CREBBP, CSNK2B, CYBB, CYP39A1, DIO2, DLGAP5, DOCK6, EGFR, ELOA, ENTPD1, EXOSC9, FBXO5, FOXC1, FOXO3, GABRE, GNB4, GNB5, GNG12, GNG3, GNRHR, GRIN2D, H2AC20, H3C4, H3C6, H3C8, HDAC3, HDAC9, HMMR, HRAS, HSD17B12, HSD17B14, HSPB8, HTR1F, ID2, IFNA7, IFNG, IKBKG, IL19, ITGA9, KCNAB3, KCNMA1, LIG1, MAFF, MAP3K7, MAPK1, MAPK10, MAPK11, MDM2, MED17, MLST8, MOS, MT-ND6, NCAPH, NCK2, NDUFA3, NEDD4, NEO1, NGF, NPY5R, NR5A1, OGDH, OPN3, OR10H4, OR1S2, OR2M5, OR7D4, PABPN1, PDHA1, PHKA2, PIK3C2B, PLXNB2, POLR2D, POLR2I, PPARA, PPAT, PPIA, PPIL2, PPP1R3A, PPP3CB, PSAP, PSMA2, PSMA5, PSMA6, PSMB6, PSMB8, PSMD8, PSME1, PTGDR, PTK2B, PTPN11, QRFP, RAN, RAP1A, RASA1, RASGRF2, RHOG, RNMT, ROCK1, RPL38, RPLP0, RPS12, RPS17, RPS27A, RPS6KA1, RRAGD, SAR1B, SDCBP, SHC1, SLC16A8, SLC2A3, SLC4A8, SLC67A1, SLC7A8, SMC3, SNRPD3, SOD2, SOWAHC, SPCS2, SPINT2, SRPRB, SRSF2, SRSF3, SSPN, SYK, TAB1, TNFRSF11B, TOP2A, TYROBP, U2SURP, UBE2D4, UQCRC2, VAMP2, WEE1, WNT16, WNT5A, YWHAZ

Column: CAS-112-4377-s001.xlsx-Supplementary_Table_8-Unnamed_95
Caption: Research [JFCR]. Clinical information of samples analyzed in this study is shown in Table **[Link]**  Supplementary Material  Click here for additional data file
Genes (164): ABCD1, ALDH3A1, AP2A2, APP, ARFGAP3, ASB1, ATP6V0A2, B4GALT3, BARD1, BCAR1, BCL10, BCORL1, BCR, BRCA2, BTK, CADM2, CARTPT, CASP9, CBX5, CCR10, CD59, CD69, CDK19, CDKN1C, CDT1, CENPP, CHMP1B, CLDN7, CNR1, COL5A2, COX6C, CRK, CTNNB1, CTNS, CUL5, DCK, DLG1, EFNA1, EIF3J, ELF3, ELL, ELOC, EMP1, FGD3, FGFR4, FURIN, GABRG1, GANAB, GAPVD1, GNG4, H3C1, H3C11, H3C12, HEXIM1, HLA-C, HNRNPA1, HRAS, HRH1, HSPG2, HTR5A, IFNA8, IFNGR1, IL10, IL1R2, IL36R, ITGAV, ITPR2, KAT2B, KCNG4, KCNH2, KIR2DL1, LAMP2, LCK, LYN, MAPK13, MED26, MEFV, MT-ND6, MYO6, NCAPH2, NDUFA9, NGFR, NT5C1B, NTS, NTSR2, NUB1, NUP88, OR1S1, OR2M3, OR9A4, OTC, PDHB, PEBP1, PIGP, PIK3C2G, PIK3R3, PLCB1, PLCG1, POLR2J, POMC, PPP2CA, PRKAA2, PRKACG, PRKAG2, PRKCZ, PSAT1, PSEN1, PSMA3, PSMA6, PSMA7, PSMB7, PSMB9, PSMD9, PSME2, PTGER2, RAB27A, RAB5A, RAC1, RAMP3, RAP1B, RBP1, RNGTT, RPL39, RPLP1, RPS13, RPS18, RPS28, RPS6KB1, RTL1, SCGB1A1, SF3A3, SHC1, SIRT2, SLC12A6, SLC15A3, SLC1A5, SLC25A6, SNRPE, SOS1, SRSF3, SRSF4, STMN1, SYNE1, TIMP1, TINF2, TLR1, TNFRSF11B, TPR, TRIM25, TRPC1, UBA52, UBE2D3, UGDH, UQCRFS1, USP1, VAMP7, VAPA, VASP, WNT3A, XRN1, YWHAB, YWHAQ, ZFP36, ZNF620

Column: CAS-112-4377-s001.xlsx-Supplementary_Table_8-Unnamed_96
Caption: Research [JFCR]. Clinical information of samples analyzed in this study is shown in Table **[Link]**  Supplementary Material  Click here for additional data file
Genes (165): ACTA2, ACTN4, AGRN, AKT1S1, ALDH7A1, ALOX15B, AP1B1, ASB4, ATF1, ATF5, ATP5F1B, B4GALT2, BCHE, BPHL, BTRC, BUB1B, CALM3, CCNA1, CCNC, CCND1, CCNH, CDC45, CDK1, CDKN1B, CDKN1C, CHRM4, CLDN22, CLIC3, CMPK1, CNR2, COL6A1, COMP, CREBBP, CRKL, CXCL10, DAD1, DCN, DPYSL5, DVL3, EGFR, EIF4G1, ELOVL5, ERCC1, EXOSC4, FABP4, FGF23, FOS, FSHB, GABRG2, GALE, GCNT4, GNB4, GNG5, GPR4, GSR, H2BC13, H2BC18, H3C10, H3C8, HBEGF, HCAR2, HLA-B, HRAS, HSPA8, HTR2A, IDH3G, IFNA10, IFNGR2, IGF1R, IL10RA, IL7R, ITGB1, ITPR2, KCNB2, LAP3, LCK, LEPR, LIPA, LSM10, MAD2L1, MAP2K1, MAP2K6, MED15, MED27, MGST3, MMP14, MRPL23, MT-ND5, MYL12B, NDST1, NDUFA9, NEFL, NRAS, NT5C, NTSR1, NUP62, OAS1, OGFR, OLR1, OR10Q1, OR2T12, OR5C1, ORC2, PAK1, PDK1, PIK3C3, PIK3R5, PLCB3, PLCG2, PLXND1, PMPCA, POLR2C, POLR2K, PPP2R1A, PPP3CA, PROCR, PRPF3, PSD2, PSMA4, PSMA7, PSMB1, PSMB10, PSMB8, PSMD10, PTGER4, RAB9A, RAC1, RAMP1, RANBP9, RB1, REEP1, RET, RHCG, RHOT2, RPL41, RPLP2, RPS14, RPS19, RPS29, RPS6KB2, SKP1, SLC23A2, SLC25A31, SMC1B, SNRPF, SOS1, SPAG5, SPP1, SRSF4, SRSF5, TCEA1, TFRC, TLR1, TMSB4Y, TNIP2, TRAT1, TSG101, UBA52, UBE3C, UGT2B28, UQCRH, VAV3, WEE1, WNT6, ZNF324

Column: CAS-112-4377-s001.xlsx-Supplementary_Table_8-Unnamed_97
Caption: Research [JFCR]. Clinical information of samples analyzed in this study is shown in Table **[Link]**  Supplementary Material  Click here for additional data file
Genes (158): ABHD6, ACADVL, ACSL5, ACTA2, ACTG1, ADCY8, AP1S2, AP2B1, AQR, AR, ASB2, ATG10, ATXN1, CAB39L, CACYBP, CAMK4, CAPN3, CASP1, CBL, CCL22, CCNT1, CDC45, CDKN1A, CDT1, CELF2, CLASP1, CLDN4, COX7A2L, CRP, CTSC, CX3CL1, CXCR6, DLG4, EDN2, EFEMP2, EFNA1, EPB41L2, ESAM, EXOC4, FABP1, FGF18, FSHR, FZD10, GABRG3, GINS4, GIT1, GNAI3, GNG7, GNG8, GRIN1, H2BC15, H3C12, H3C2, H3C8, HS6ST2, HTR2B, HTR7, HTRA1, HYAL1, IFNA14, ITGB3, ITPR3, KALRN, KCNJ2, KIR2DS4, KLK11, LAMA1, LCP2, MAP2K2, MAPK8, MAPK8IP3, MAX, MED7, MET, MT-ND5, MVB12A, MYO1C, NDUFA7, NECTIN4, NEURL1, NME7, NSF, NTRK1, NUP43, OAS2, ODC1, OPRD1, OR14C36, OR2M5, OR4K14, OR5B17, PAH, PDK2, PEX11A, PIGT, PIK3CA, PIK3R1, PLCB2, PLCB4, PLD1, POLD3, POLR2L, PPP2CA, PREP, PRKCZ, PSEN2, PSMA2, PSMA3, PSMA5, PSMB1, PSMB2, PSMB9, PSMC1, PSMD11, PSMF1, PTGIR, RAC2, RAD51C, RARA, RBBP4, REEP6, RPL36A, RPN1, RPS15, RPS20, RXFP4, SCARF1, SEMA3A, SLC16A8, SLC26A4, SLC2A1, SLC30A10, SLC38A3, SLC7A11, SMOX, SNRPG, SOS1, SPCS3, SPHK1, SRC, SRSF5, SRSF6, SRSF9, TDG, TJP1, TLR2, TOPBP1, TP53, TRAM1, TUBG2, UBE2J1, UPF3B, USP8, XCR1, XRCC6, YWHAB, YWHAZ, ZNF473

Column: CAS-112-4377-s001.xlsx-Supplementary_Table_8-Unnamed_98
Caption: Research [JFCR]. Clinical information of samples analyzed in this study is shown in Table **[Link]**  Supplementary Material  Click here for additional data file
Genes (161): ABCA4, ABCB4, ADCY9, AGRN, AK3, ANAPC11, AP1M1, APBB1, APP, ARHGEF12, ASB11, B3GNT7, BCR, BRAF, CA6, CASP9, CAT, CBLC, CCNT2, CD48, CDC7, CDKN2D, CHSY3, CLDN3, COX5A, CREB3L2, CRK, CUL1, CXCL2, DCTN1, DNAI2, DNER, DUT, DVL2, EBI3, EDEM1, ELF1, ERAP1, ETFA, FABP6, FGF17, FSHB, GABRP, GALNT7, GAST, GCLM, GNG10, GRIN2A, GRM5, GUK1, H2BC14, H3C10, H3C11, H4C1, HLA-DMB, HTR2C, IDS, IFNA16, IKBKB, IL10RB, IL1R2, IRF5, IRS2, ITGA9, KCNJ3, KCNK6, KIRREL2, KISS1, KLK8, LCT, LYN, MAFF, MAP2K5, MAP3K6, MAPKAP1, MATN2, MCM2, MCM8, MED20, MSN, MSRB1, MTA1, MYH10, MYL12A, NDUFA5, NDUFA7, NDUFA8, NOL8, NPBWR1, NTRK2, NUP133, NUP54, OAS3, ODC1, OPRK1, OR1L6, OR2M3, OR2T34, OR5A2, PABPC1, PCBD1, PDK3, PDPK1, PHLDA2, PIK3CB, PIK3R2, PIN1, PLAC1, PODXL, PPP2R1A, PPP2R1B, PPP2R3B, PRDM4, PRPF4, PSD4, PSMA6, PSMB10, PSMB2, PSMB3, PSMC2, PSMD12, PSMD6, PTH, RAB13, RAD51B, RAMP2, RBL1, RELT, RNF213, RNMT, RPLP0, RPN2, RPS15A, RPS21, RUNX1T1, SCG5, SEC11A, SIRT2, SLC2A1, SLC30A5, SLC7A11, SOD2, SOS1, SPCS3, SRSF6, SRSF7, STARD13, STAT1, SYNCRIP, TLR3, TP53BP1, TPD52, TSC1, U2AF1, UBA52, UGT1A8, UNC5C, WWTR1, XDH, YRDC, YWHAB

Column: CAS-112-4377-s001.xlsx-Supplementary_Table_8-Unnamed_99
Caption: Research [JFCR]. Clinical information of samples analyzed in this study is shown in Table **[Link]**  Supplementary Material  Click here for additional data file
Genes (155): ABHD2, ACKR1, ACSL1, ACTB, ADCY6, ADCY8, AKT1S1, ANAPC13, AP1G1, APIP, ARPC1A, ARRB1, ASB5, ATP5MF, ATP6V0D2, ATP6V1D, B4GALT6, BAD, BCAM, BMF, CALM1, CASP3, CCAR1, CCNA1, CD36, CDC45, CDKN1A, CHAD, CPSF7, CTDP1, CUL1, CXCL12, CXCL8, CYP39A1, DEF6, DEPDC7, DLD, DMP1, EFEMP1, ELOB, EPOR, EXOSC5, FABP6, FGF18, FYB1, FZD4, FZD5, GABBR2, GABRR1, GATA1, GNG11, GNG13, GRB2, GRIN2B, H3C2, H3C6, H4C4, HDAC2, HDAC9, HERC5, HLA-DMA, HRAS, IDS, IFNA17, IL1A, IRS2, ITPR1, KATNA1, KCNJ4, KCNQ2, KIR2DS3, KL, KLF4, KLHDC3, KNG1, LAPTM4B, LEP, LHB, LIN9, LRP1, LSM3, LTA4H, MAPKAP1, MAPKAPK2, MCM3, MTREX, NCK2, NCOR1, NDUFA8, NEDD4, NEFH, NELFA, NFKBIA, NPBWR2, NRP1, OMG, OPRL1, OR2T10, OR2T12, OR4L1, OR5A1, PAPPA2, PAX8, PCOLCE2, PDK4, PELI1, PFKFB3, PGM3, PIK3CD, PIK3CG, PIK3R3, POLR1H, PPARD, PPIL2, PSMA7, PSMB3, PSMC1, PSMC3, PSMD13, PTHLH, QRFP, RAC3, RBL2, RBSN, RNGTT, RPLP1, RPS16, RPS2, RPS23, SEC61G, SGCD, SKP1, SLC2A2, SLCO1C1, SMG8, SRGAP2, SRSF7, STAT1, STAT3, STIM1, SYT11, TACC3, TIMM9, TLR4, TNFRSF1A, TP53, TPD52L1, UBE2I, UBE2R2, UGT1A7, UGT1A9, UQCR11, WWP1, XPO1, ZNF500

Column: CAS-112-4377-s001.xlsx-Supplementary_Table_8-Unnamed_100
Caption: Research [JFCR]. Clinical information of samples analyzed in this study is shown in Table **[Link]**  Supplementary Material  Click here for additional data file
Genes (151): AADAT, ABCB9, ACSL3, ADORA2B, ADRM1, AK7, ANAPC2, APP, ARHGEF2, ARRB2, ASB6, ATP5ME, ATP6V1C2, B4GALT5, BAD, BAG1, BAIAP2, BCL10, CALM1, CASP9, CCL5, CCNA2, CCND1, CCNH, CCR10, CDK1, CDKN2B, CDSN, CFB, COX6B1, CTNNA2, CXCR1, CXCR3, DET1, DNM1, DRAM2, ELOVL5, EREG, FGF17, FURIN, FZD2, FZD3, GABRB3, GATA3, GNGT1, GSK3B, H3C3, H4C1, H4C6, HBZ, HCCS, HLA-A, HLA-C, HTRA2, IDH3A, IDUA, IFNA21, IFNGR2, IFT57, IKBKG, IL11, IL19, IL1B, IL6, IP6K2, KCNJ5, KCNQ2, KCNQ3, KIF18B, KIF5B, KIF9, LAMC1, LCK, LSM2, MAFF, MAP3K12, MAP7, MAPK3, MBOAT4, MCM4, MCM8, MED13L, METTL3, MOS, NAPSA, NCOR2, NMT2, NPSR1, NR1D1, OPRM1, OR14C36, OR2M3, OR2T4, OR4D6, PABPN1, PAK4, PARD6G, PEG3, PF4, PIGA, PIK3CG, PLA2G2C, PLCB2, POLR3K, PPARA, PPP1CC, PPP2R2A, PRPF3, PSMB1, PSMB4, PSMC2, PSMC4, PTEN, PTH1R, PTPN21, ROCK2, RORA, RPL13A, RPLP2, RPS17, RPS24, RPS3, RXRG, RYR1, SAE1, SCARB1, SERPINE2, SF3B4, SFPQ, SLC38A2, SORBS1, SP1, SRI, STAM, STAT3, STAT5A, SYK, TCF7L1, TES, TLR5, TSG101, TTC39B, TUBD1, UBA52, UGT1A6, UPF3B, UQCR11, USP8, XPO1, ZFPM2, ZNF658

Column: CAS-112-4377-s001.xlsx-Supplementary_Table_8-Unnamed_101
Caption: Research [JFCR]. Clinical information of samples analyzed in this study is shown in Table **[Link]**  Supplementary Material  Click here for additional data file
Genes (149): ACKR1, ACSL4, ADAM12, ADCY7, ADORA1, AKT1, ANXA4, AR, ARHGAP18, ASB7, ATF4, ATP5PF, ATP6V0E1, B4GALT1, BUB1, CACNA1B, CACNA1D, CALM2, CBL, CCL2, CCNA1, CCNT1, CD86, CDC25B, CDKN2C, CELSR1, CLOCK, CNOT11, CPQ, CREB3L4, CUL1, CXCR2, CXCR4, CYP4F2, DCP1A, DCXR, DKK1, DNAJB1, DUSP1, DYNC1H1, EPHX1, F11R, FGF19, FGFR3, GABBR1, GNB1, GNGT2, GPC1, H2BC9, H4C1, H4C12, H4C4, HDAC9, HEXB, HSP90B1, IFNB1, IL1R1, IL3RA, IL4, IQGAP2, ITGA4, ITPR2, JAG2, KCNJ6, KIDINS220, KIF4A, KLF4, KRAS, KRT18, LAT, LTA, LYN, MAP3K7, MAPK13, MAX, MCM5, MGST3, MITF, MLN, MPL, NDST3, NDUFA6, NRG2, NUP107, NUP155, NUP43, OR2T11, OR2T12, OR2T34, OR4D11, OXT, PARD6B, PARD6G, PCSK1, PCSK6, PHF3, PIGC, PIGN, PIK3R1, PIN1, PIP5K1C, PKMYT1, PLCB1, PLCB3, PPARG, PPIH, PPP1CA, PRLHR, PSEN1, PSMB2, PSMB5, PSMC3, PSMC5, PSME1, PTH2R, RAC1, RAP1A, RPA1, RPA4, RPS18, RPS2, RPS25, RPS3A, RPS6KA3, SEC61A1, SEC61A2, SEMA3B, SF3A2, SLC17A8, SLC30A3, SLC6A20, SLC7A2, SNAP25, STAT5A, STAT5B, TIMM8B, TIMP1, TM7SF2, TMPO, TPX2, TRRAP, UBA2, UGT1A5, USP1, VBP1, VIPR1, XRCC4, YRDC, ZNF337

Column: CAS-112-4377-s001.xlsx-Supplementary_Table_8-Unnamed_102
Caption: Research [JFCR]. Clinical information of samples analyzed in this study is shown in Table **[Link]**  Supplementary Material  Click here for additional data file
Genes (148): ABI3BP, ABL1, ACTN2, ADCY5, ADCY9, AGRN, ANAPC4, AP2S1, AP3S1, APP, ARAF, ARHGAP29, ARHGEF4, ASB8, ATP1B3, ATP5PO, ATP6AP1, ATP6V1E2, BATF, BID, BMP6, BTK, CALM2, CALML6, CASP8, CCL17, CCNA2, CCND1, CCNE1, CCNT2, CCP110, CDK1, CDK2, CHST2, CRKL, CSAD, CXCL10, CXXC4, DLST, DYNC1I1, EFNA3, FASN, FGF2, FGF23, FGFR1, FTH1, FYN, FZD2, FZR1, GABRB2, GNB4, GNG2, GRIA1, GSPT2, H4C11, H4C6, HDAC4, HLA-B, HS6ST1, IFIT1, IFNGR2, IL10, IL17A, IL1RAP, IL3, IRF7, ITGA3, ITPR3, KAT2A, KCNJ9, KIF3C, KIF4A, KIR2DL4, KIRREL3, KLC2, MAPK1, MCM6, MED1, MIF, MMP15, MYL12B, NCKAP1, NCOR1, NDUFV3, NGF, NOTCH1, NPB, NTF4, NUP133, NUP93, OR10J5, OR14C36, OR2T10, OR52A1, OXTR, P2RY1, PA2G4, PDCD1, PIGF, PIK3R2, PIK3R3, PLAAT3, PLCG1, PML, POLA2, PPID, PPP1CB, PSMA3, PSMA6, PSMB3, PSMB6, PSMC4, PSMC6, PSMD9, PSME2, PTBP1, RETSAT, RGS21, RHOA, RHOBTB2, RIPK2, RNF220, RPA2, RPS19, RPS26, RPS3, RPS4X, SCAF8, SEMA3C, SLC38A4, SMC1A, SRSF1, STAT5B, STAT6, STK11, TGFB2, TJAP1, TNNT2, TRAF3, TRIB3, TRIM24, TSPYL2, TXNIP, UBA52, UGT1A9, UTS2R, XPA, XRCC5

Column: CAS-112-4377-s001.xlsx-Supplementary_Table_8-Unnamed_103
Caption: Research [JFCR]. Clinical information of samples analyzed in this study is shown in Table **[Link]**  Supplementary Material  Click here for additional data file
Genes (148): ACTN1, ADORA2A, ARHGAP12, ARHGEF3, ASB9, ATP5F1C, ATP6V0D1, ATP6V1E2, AVP, AZIN1, BRCA2, CALM3, CALML6, CCL4L2, CCNA1, CCNH, CDC26, CHRNA9, CHST2, CLDN19, CNBP, CTDP1, CUL5, CXCR4, CYCS, CYFIP2, CYP4A22, DRAM1, DVL1, DYNC1I2, ELOC, EP300, FEN1, FKBP1B, FMO1, FTL, FUCA1, FXN, FYN, GINS3, GMPS, GRIA2, H2AC8, H3C13, H3C2, H4C12, H4C3, HEBP1, HLA-DQA1, IL18, IL1RN, IL5, IMP3, IRAK2, ISCA1, ITGA2B, ITGB2, ITIH3, JAK2, KCNJ10, KHK, KISS1, KNG1, LHX9, LIF, MAML1, MAPK3, MCM7, MED18, MED19, MT-ND4, NMB, NOTCH2, NPW, NR5A2, NR6A1, NUP54, NUP58, OR11H6, OR2B11, OR2T4, OR6C3, P4HA1, PGS1, PI4KA, PIGH, PIK3R2, PLCD1, PPP1R3C, PRKCA, PRKCI, PSMB4, PSMB7, PSMC3, PSMC5, PSMD1, PTK2, RABIF, RAC2, RAF1, RAP1B, RARB, RASA1, RELA, RETN, RHOB, RPA3, RPS20, RPS27, RPS3A, RPS4Y1, RXFP1, SDHD, SEMA5B, SERPINA6, SERPINE1, SF3B5, SFN, SHROOM2, SIRT6, SLC7A5, SLU7, SMC3, SNRNP70, SPTAN1, SQSTM1, STX1A, SUGP1, SUMF1, TGS1, THBS1, TICAM2, TIMM13, TLR3, TRAF6, TSC2, UBA52, UBA6, UBE2D1, UGT1A4, ULBP1, UPF3B, USP8, UTS2B, VAV2, VAV3, VPS4B, XPC

Column: CAS-112-4377-s001.xlsx-Supplementary_Table_8-Unnamed_104
Caption: Research [JFCR]. Clinical information of samples analyzed in this study is shown in Table **[Link]**  Supplementary Material  Click here for additional data file
Genes (144): ABCA3, ABI2, ABL1, ACACA, ACTN2, ADCY10, AK4, ANAPC13, AOC3, APH1A, APLNR, APOC1, ARHGEF6, BAK1, BTG3, BTRC, BUD31, CAMK4, CCNB1, CCNE2, CDK2, CEL, CFB, CHMP6, CHST3, CLDN14, CTCF, CXCL9, CXCR2, DEFB104A, DPYSL4, DYNC1LI2, EGF, ELOB, ELOVL2, FBN1, FDFT1, FGF14, FGF9, FOS, FOSL1, FUT8, G6PC1, GABRB1, GALR1, GCH1, GPR17, GPR65, GRIA3, GRIN2C, H2AC7, H2BC17, H4C11, H4C8, HRAS, HRG, IKBKB, IL2, IL2RG, ITGA7, KCNJ12, KDELR3, KEAP1, KIR2DS1, KNG1, KRT1, LCT, LIPE, LSM2, MCOLN1, MED24, MNAT1, MPPED2, MT-ND4, MT-ND4L, NMBR, NOLC1, NPR2, NPS, NPY5R, NTF3, NUP37, OAZ3, OR10T2, OR1L4, OR2T11, OR2T34, PDGFA, PDP1, PDZK1IP1, PHF5A, PI4KB, PIAS3, PINK1, PKLR, PLAUR, PML, POM121, PPP2R2A, PPP3CB, PRKACB, PRKCB, PRKCD, PRLH, PSMB5, PSMB8, PSMC6, PSMD2, PTPRF, RALA, RBX1, RHOC, RPL18, RPS21, RPS27A, RPS4X, RPS5, SDHB, SIN3A, SLC6A15, SLIT3, SNRPA, SPCS1, SRSF11, SSB, STOM, STRADA, STXBP1, TBX3, TEAD4, THBS2, TNFRSF9, TP53, TST, TUBGCP6, UBE2E1, UBE2W, UGT1A1, UQCRQ, WEE1, XCR1, XRCC1, ZNF285, ZNF707

Column: CAS-112-4377-s001.xlsx-Supplementary_Table_8-Unnamed_105
Caption: Research [JFCR]. Clinical information of samples analyzed in this study is shown in Table **[Link]**  Supplementary Material  Click here for additional data file
Genes (139): ABCB7, ABCC8, ACVR2A, ADCY7, AP1S1, APOBEC3B, ATP6V1F, AVPR1A, BAX, BTC, C8G, CASP9, CASQ1, CCNE1, CD44, CEBPA, CLDN15, CTNNB1, CUL1, DCP1A, DHX38, DNAJA4, DNM2, DSC1, DYNLL2, EFHC1, ESR2, ESYT1, F2, FBXW7, FDPS, FPR3, FYN, GADD45B, GAL, GCG, GCLC, GPR18, GRIA4, GRIN2D, H2AX, H2BC21, H3C10, H4C2, H4C3, IL2RA, IL2RB, INSR, IQGAP1, IRAK1, ITGA5, KCNJ15, KDELR3, KNL1, KRAS, L1CAM, LAMA1, LUM, MED12, MED9, MSH5, MT-ND4L, NELFE, NTS, NUDT9, NUP153, OR10J5, OR10X1, OR2T10, OR4C3, OSM, OSMR, PCNA, PCSK5, PDGFB, PDPR, PHF5A, PIK3CA, PIK3CG, PIP4K2A, PMM1, PNMT, PNP, POLR3K, PPP3CA, PRKCA, PRKCD, PSMB6, PSMB9, PSMD1, PSMF1, PTK2B, RALB, RANBP2, RARA, RGS21, RLN2, RPS23, RPS28, RPS4Y1, RPS6, RPS6KA2, RRM2, SDHC, SEMA3B, SH2B1, SH3GL3, SHC1, SIGMAR1, SLBP, SLC1A4, SLC1A5, SLC37A4, SLC47A1, SMAD2, SNRPA1, SOCS3, SPTAN1, SRSF9, ST6GALNAC3, STARD8, SULT2B1, SYVN1, TALDO1, TARDBP, THBS3, TIAM1, TPR, TSN, UBA52, UGT1A3, ULBP2, UROD, VPS37B, WARS1, WEE1, XAF1, XRCC4, ZNF544

Column: CAS-112-4377-s001.xlsx-Supplementary_Table_8-Unnamed_106
Caption: Research [JFCR]. Clinical information of samples analyzed in this study is shown in Table **[Link]**  Supplementary Material  Click here for additional data file
Genes (139): ABL1, AGPAT5, AKT1S1, APOC2, ARHGAP11A, ARNT, ARSB, AVPR1B, BCL2, CBLB, CCL7, CCNA1, CCNH, CD14, CD226, CD34, CDC42, CDC7, CDK1, CHEK2, CLDN7, CLDN9, COL5A1, CPT1A, CXCR1, CYP2W1, DPYSL4, DTNA, ESR1, F2R, FGF8, FHL2, FPR2, GCGR, GCH1, GDF5, GHITM, GINS1, GRIK1, GSK3B, H2AZ1, H3C13, H3C15, H4C1, H4C5, H4C8, HAO1, HEXA, HS2ST1, ICAM4, IDH2, IFNGR2, IGF2R, IL10RA, IL2RB, IRAK2, ITGAM, KCNJ16, KIF13B, KIF26A, KIR2DL2, KL, KLF5, KMT5A, KYNU, LPAR4, MAPK11, MT-ND2, MTNR1A, NDUFA12, NOLC1, NPSR1, NRP1, NTSR1, OR10Z1, OR2B11, OR2T8, OR4S1, PAK4, PALLD, PDE1A, PDE6G, PDPK1, PLA2G1B, PMEPA1, PMM2, POLR1B, PPM1B, PPP1R15A, PPP2R2B, PPP2R5A, PRKCA, PRKCB, PRKN, PRPF4, PSMB10, PSMB7, PSMD2, PSMD3, PTF1A, RALGDS, RAP1A, RBM8A, RHOG, RPS24, RPS29, RPS5, RPS6KA3, RPS7, RXFP3, SAMM50, SCT, SKAP2, SLC29A3, SLC30A5, SLC41A1, SNRPB, SOS1, SRSF1, SRSF10, STAM, TEX15, TFAM, THBS4, TOMM40, TRIM36, TTK, UBA52, UBE2F, UBE2N, UBR1, VAMP2, VAV3, VDAC1, VEGFA, VPS37B, WNT10A, XRCC5, ZNF311

Column: CAS-112-4377-s001.xlsx-Supplementary_Table_8-Unnamed_107
Caption: Research [JFCR]. Clinical information of samples analyzed in this study is shown in Table **[Link]**  Supplementary Material  Click here for additional data file
Genes (137): ADORA2B, AKT1, ARFIP2, ARHGEF11, ARHGEF6, ARSG, ATP5MG, ATP6V1G1, BCL2L1, BIRC3, BTG2, CACNA1C, CBL, CCNE2, CCR2, CD69, CD99, CDC45, CHST6, CKAP4, CLPS, CNDP2, COL4A6, COL8A2, COX6B2, DEFB127, DGKH, DHFR, DNAJC15, DPM3, FGF17, FGF7, FPR1, G0S2, GAB2, GABRA1, GATA1, GCK, GJA9, GRIK2, GSPT1, H2BC5, H3C12, H4C13, H4C2, H4C4, HAP1, ICAM4, IDI1, IL15RA, IL2RG, IRF1, KIR2DL3, KMT5A, LAMB1, MAOA, MAPKAPK3, MCHR1, MED29, MGAT4C, MKNK1, MLN, MOCOS, MRPS31, MSN, MT-ND2, MTNR1B, MXD1, MYBL2, MYOF, NPC1, NUP133, NUP85, OPN1MW, OR10T2, OR1C1, OR2T3, OR6K6, OSM, OXT, PALB2, PDE1B, PDLIM7, PDP2, PECAM1, PIK3R1, PIK3R3, PKMYT1, PLA2G2A, PLCB2, PLCB3, PMM1, PNP, POMC, PRKCG, PSEN1, PSMB8, PSMC1, PSMD3, PSMD4, PSMD6, PTPN6, PTPRR, RAP1A, ROCK2, RPS25, RPS6, RPS8, RRAS, SCTR, SDC3, SEMA3E, SERPINB2, SHE, SKIC3, SKP2, SLC35C1, SLC38A1, SLC6A6, SMG9, SNRPB2, SPC25, SRSF11, SRSF2, SRSF6, STIL, SYT5, TSC2, TSG101, TYMS, UBA52, UBE2Q1, VLDLR, WASL, WEE1, WNT4, ZNF547

Column: CAS-112-4377-s001.xlsx-Supplementary_Table_8-Unnamed_108
Caption: Research [JFCR]. Clinical information of samples analyzed in this study is shown in Table **[Link]**  Supplementary Material  Click here for additional data file
Genes (140): ACSS2, ADD1, ADORA2B, AK1, AKT2, ARHGEF17, BARD1, BCAP31, BMPR1A, BTG1, CBL, CCL20, CCN1, CCNB2, CCNE2, CCR4, CD44, CDC6, CDK1, CDK2, CEBPG, CH25H, CLDN11, CLDN12, CLDN22, COX6B2, COX7B, DEFB129, DPYSL2, EFTUD2, ENTPD7, EREG, FAAP100, FBN2, FGF16, FGF6, GABRA2, GADD45A, GATA2, GDF1, GHRH, GNG13, GPER1, GPR183, GRIK3, H2BC3, H2BW2, H4C14, H4C5, H4C6, HGS, HLA-A, HNRNPA2B1, HS3ST1, HS3ST4, IL15, IL3, IRF2, ITGA9, KLHL9, KNTC1, LAMC1, LTF, MAD1L1, MAFK, MAPK1, MDH1, MDM2, MICB, MMP3, MSN, MT-ND3, MYC, NOS1, NPR1, NPY, NUP214, OR10X1, OR1A2, OR2W3, OR6N1, OXTR, PARP2, PDGFRB, PDPK1, PDYN, PEA15, PHB2, PIAS2, PIGG, PIK3CB, PIK3R2, PLA2G4A, PLCB4, POLR3D, PPIA, PPP1R3D, PRKAA2, PRKCD, PSMA1, PSMB9, PSMC2, PSMD4, PSMD5, RAP1B, RAPGEF3, RBBP8, RBX1, RIT2, ROCK1, RPS26, RPS7, RPS9, RRM2B, SACM1L, SDHA, SLC17A5, SLC22A15, SMAD3, SMOX, SNAP25, SNRPA, SNRPD1, SOS2, SPPL2A, SRSF3, SUMF2, TALDO1, TDO2, TNFRSF10A, TRA2B, TRAFD1, TSHB, TUBB2A, TXNDC5, UBE2L6, UNC93B1, VAV1, XPO1, ZIK1

Column: CAS-112-4377-s001.xlsx-Supplementary_Table_8-Unnamed_109
Caption: Research [JFCR]. Clinical information of samples analyzed in this study is shown in Table **[Link]**  Supplementary Material  Click here for additional data file
Genes (141): AAAS, ABCA5, ABLIM1, ACHE, ADCY8, ADD3, ADRA1D, AGL, ARG1, ASB15, ATP2B1, ATRIP, B2M, BRIP1, CACNA1F, CAVIN1, CD44, CDC25A, CDC26, CDK1, CIC, CKMT1A, CLDN10, CLSTN3, CLTCL1, CNTNAP2, COL2A1, COX4I2, COX7A1, CPN1, CUL7, CXCL13, CYP26B1, DAB2, DCTPP1, DDB1, DECR1, DNAJC3, DOCK5, ERBB2, ERBB4, ETF1, FCGR1A, FGF10, FGF18, FGF19, FGF5, FTCD, FUS, GABRA3, GATA3, GDNF, GHRHR, GHRL, GNG12, GRIK4, H2AB1, H4C12, H4C13, HDAC1, HOOK3, HS3ST3B1, HTR4, IFNG, IGFBP2, IL15RA, IL3RA, IL4R, IRAK3, IRF3, ITGAL, LIMK2, MAFF, MAPK1, MAPK11, MAPK3, MAPKAP1, MCL1, MDH2, MIF, MLNR, MLX, MMP9, MT2A, MYBL2, NCOA6, NEK2, NPY1R, NUP107, NUP37, OLFML3, OR10Z1, OR2F1, OR6V1, OSGIN1, P2RY1, PDE1A, PF4, PIGX, PIK3CA, PIK3CD, PLA2G5, POLR1B, PPA1, PPP2CB, PPP2R5E, PRKAB2, PROKR2, PSMA2, PSMB10, PSMC3, PSMD5, PSMF1, RBM8A, RGS21, RHOBTB1, RIT1, RPL36, RPS10, RPS27, RPS27A, RPS8, SCARB2, SDHB, SKP1, SLC39A4, SNAPC1, SNRNP40, SNRPD2, SRPRA, SRSF4, TAGLN, TARS1, TCF7, TLR10, TNNC2, TNNI3, TSHR, VEGFB, ZFP36, ZNF615

Column: CAS-112-4377-s001.xlsx-Supplementary_Table_8-Unnamed_110
Caption: Research [JFCR]. Clinical information of samples analyzed in this study is shown in Table **[Link]**  Supplementary Material  Click here for additional data file
Genes (136): ACTC1, ADD2, ADRA1B, AGPAT3, AKAP1, ANKRA2, ASB12, ATP2A2, AUH, CACNA1S, CALM1, CASP2, CAV1, CDC25B, CDC42, CDK1, CDK19, CLDN8, COL3A1, COX7A2, CUL1, CUX1, CXCL10, CYP11B2, DDX23, E2F5, EEA1, EGFR, EIF2AK2, ELL, EXOSC10, FGF17, GABRA4, GALNT1, GALNT10, GATA4, GFRA1, GHSR, GPR39, GRB2, GRIK5, H3-5, H4C11, H4C14, HRAS, HS3ST3A1, HSPA1L, HSPA2, HTR5A, HYAL1, IFNGR1, IFNGR2, IL5, IRF7, ITGA2, ITGAM, KCNIP2, KIT, LIMK1, LTB, MAD2L2, MAGI2, MBD4, MCM8, ME1, MPZ, MT-ND1, MT-ND3, MTOR, MYO6, NAGLU, NCF1, NFX1, NMB, NMS, NPY2R, NR3C1, NUMA1, NUP133, NUP85, OR2B6, OR6K6, OR6Q1, P2RX4, P2RY2, PCSK1N, PENK, PFKL, PFN1, PFN2, PICALM, PIK3CB, PLD1, PNPT1, POLR2J2, POLR3GL, PPP2CA, PSMA1, PSMA3, PSMC1, PSMC4, PSMD7, PTGIS, RAF1, RETN, RIT1, RPL6, RPS11, RPS27A, RPS6KA1, RPS9, RYR2, SATB1, SDHC, SKP2, SMAD4, SMC3, SNAPC2, SNRPD3, SOX9, SRGAP3, SRSF5, SRSF7, SSR1, SUCLA2, SUCLG2, SULT2B1, SUN2, TKT, TNFRSF1B, TP53, TROAP, UROD, VEGFA, YWHAB, ZNF493

Column: CAS-112-4377-s001.xlsx-Supplementary_Table_8-Unnamed_111
Caption: Research [JFCR]. Clinical information of samples analyzed in this study is shown in Table **[Link]**  Supplementary Material  Click here for additional data file
Genes (135): ABLIM1, ADRA1A, AGPAT4, AKR1B1, ANXA4, B2M, BEST1, BID, BIRC5, BMP2K, CALM2, CARS1, CCNF, CCNH, CDC23, CDK4, CLDN16, CLDN6, CLN5, COL4A1, COQ3, COX4I2, COX6C, COX7B2, CPOX, CTH, CTNNA3, DDIT4, DDT, DHX38, DHX58, DOCK8, DTNBP1, EEF2, FARP1, FBXW7, FCGR2B, FFAR1, FGF11, FGF3, G3BP2, GABRA5, GALNT2, GATA1, GATA6, GFRA2, GIP, GOT2, GRIN1, H2AC20, H2BC12, H4C3, HBEGF, HPRT1, HS3ST2, HSPA1B, HTR6, IDE, IKBKG, IL15, IL16, IL5RA, ITGAD, JUN, KL, KLF4, KLF6, LIMK2, MAP2K3, MAPK14, MAPK8, MEF2A, MID1IP1, MND1, MPZL1, MYC, NBL1, NEFL, NMBR, NPY5R, NUP214, NUP88, OR1J4, OR6N1, OR9A4, OR9I1, ORC1, P2RY6, PARP2, PCLO, PF4, PIGV, PIK3CA, PIK3R1, PLCB1, PLD2, PPP2R1A, PPP2R5D, PSMA2, PSMA4, PSMC2, PSMC5, PSMD6, PSMD8, PTGS1, RAC1, RAD52, RASGRF1, RNASEH2A, RPS10, RPS12, RPS28, RPS6KA2, RYR3, SDC4, SDHD, SEH1L, SERPINA1, SLC22A11, SNAPC3, SNCA, SNRPA1, SNRPE, SOAT2, SRSF6, STX1A, TENT4A, TMLHE, TNFRSF10D, TNFRSF25, TOMM70, TRAF1, VIP, ZMYM2, ZNF619

Column: CAS-112-4377-s001.xlsx-Supplementary_Table_8-Unnamed_112
Caption: Research [JFCR]. Clinical information of samples analyzed in this study is shown in Table **[Link]**  Supplementary Material  Click here for additional data file
Genes (134): ABL2, ACKR5, ADCY6, ADCY9, ADI1, ADM, ANKRD2, ARHGAP44, BPGM, BTG1, BTG3, CABLES2, CALM3, CASP3, CD44, CDC16, CDC6, CDK1, CDKN1A, CFP, CLDN2, CLDN7, COL1A1, CRB3, CRLS1, CTSA, CUL2, CUL3, CUL5, DDB2, DEK, DLAT, DLG1, DOCK10, DPP4, EDEM2, ERBB3, EXOC2, FAAP24, FABP1, FCGR3A, FFAR3, FGF12, FGF4, FKBP6, GABRA6, GALNT3, GART, GIPR, GPAM, GPC3, GPC4, GPD1L, GRIN2A, GRM1, H4C8, HNRNPM, HS3ST1, HSD11B2, HSP90AA1, HTR7, IDUA, IFNG, IL6, ITGAE, KAT2B, KCNMB4, KLF6, LAT, LTBR, MAPKAP1, MET, MMD, MT-ND1, MYCN, NABP1, NDUFB10, NOX3, NRAS, NSF, OMD, OPRD1, OR13C2, OR2M4, ORC2, P2RY11, PARVB, PCK2, PEDS1-UBE2V1, PIK3CA, PIK3CB, PIK3R2, PLCB2, PMCH, POLR2J2, PPP2R5C, PROKR2, PSMA3, PSMA5, PSMA8, PSMB8, PSMC3, PSMC6, PSMD9, PTGES3, PTGS2, PTPRC, RAD51C, RAE1, RASGRF2, RBM8A, RIPK1, ROCK2, RPS11, RPS13, RPS29, RPS6KA3, SLC37A4, SLC7A10, SMS, SNAPC4, SNRPF, SRSF7, SULT1A3, SVIL, SYK, TCF7L2, TFCP2L1, TFDP1, VIPR1, VPS25, WEE1, YWHAB, ZNF621

Column: CAS-112-4377-s001.xlsx-Supplementary_Table_8-Unnamed_113
Caption: Research [JFCR]. Clinical information of samples analyzed in this study is shown in Table **[Link]**  Supplementary Material  Click here for additional data file
Genes (132): AAAS, ACP2, ADCY6, ADORA1, AKT2, ALDOA, ARHGAP25, ARL4A, ARL6IP1, ATP5F1B, ATP5MG, ATP6V1H, BMP2, BRAF, C5AR2, CACNA1A, CACNG8, CALM1, CASP6, CASP8, CASP9, CBR3, CCN1, CCNB1, CDC25A, CENPM, CLCN3, CLDN1, CNDP2, CNTN6, COL4A2, COQ8A, CSF2, CTSA, CUL3, CYP4B1, CYP4F11, DAXX, DLG4, E2F4, FBXW2, FFAR2, FGF13, FGF19, FLNA, GABRB1, GADD45B, GHRL, GJA10, GRIN2B, H2AB2, H2BC12, H4C2, HR, HSPA2, HTR2A, HUS1, IFNB1, IFNGR1, IL22RA1, IL6R, ITGA2, ITGB4, KCNMB3, KIF18A, KITLG, LBP, LPIN1, MAPK14, MAPKAP1, MBD2, MDC1, MSN, MYL12B, NDUFS8, NECTIN3, NMS, NR0B2, NTS, NUP107, OGN, OPRK1, OR1G1, OR2L2, ORC4, PAIP1, PAK4, PAPSS1, PCK1, PDCD1LG2, PDPK1, PIK3CB, PIK3CD, PLA2G2C, PLCG1, PNOC, PPID, PPP2R5B, PSMA1, PSMA4, PSMA6, PSMC4, PSMD1, PSMD10, RAD17, RAPGEF4, RIPK2, RNF182, RNMT, RPS12, RPS14, RPS6KB2, SCHIP1, SCN1B, SEMA7A, SH2B3, SLC2A9, SMAD2, SMURF1, SNRPB, SNRPG, TGM2, TK2, TNFRSF1A, TPP1, TRIB3, UGGT2, VAMP2, VIPR2, WAS, WDR1, ZNF454

Column: CAS-112-4377-s001.xlsx-Supplementary_Table_8-Unnamed_114
Caption: Research [JFCR]. Clinical information of samples analyzed in this study is shown in Table **[Link]**  Supplementary Material  Click here for additional data file
Genes (127): ABCD2, ACSL6, ACVR1B, AKT1S1, ALG13, AP3B1, ARHGAP10, ARHGEF1, ATP6V0E1, BANF1, BRAF, BRPF3, BTG2, CACNB2, CALCA, CALM1, CALM2, CAPZA1, CCNE1, CD40LG, CDC42, CHRNA5, CHST11, CHUK, CLDN9, CLTA, CSF2RA, CXCL1, CXCL8, CYBA, CYP3A43, DDAH1, DEPTOR, DGUOK, E2F2, E2F3, ELOVL5, EPHA1, EZH2, FBXL3, FGF1, GAB1, GABRB2, GALR3, GLCE, GNB4, GNG13, GRIN1, GRIN2C, GSK3B, H2AJ, H2BC12, H2BC3, H3C7, H4C5, HMGB2, HNF1A, HOMER2, HOPX, IFI30, IFNB1, IL6ST, ITGA10, ITGA4, ITGA8, ITGAL, LAMA2, LGALS3, LPCAT2, MAPK12, MED4, MICB, MYH9, NDUFB2, NDUFC1, NTHL1, NTSR1, OPRL1, OR2K2, OR2Y1, OR3A3, OR9A4, ORC5, P2RY10, PAPSS2, PHKG1, PIK3CG, PLA2G1B, POMC, PPM1B, PPP2R1B, PRODH, PSMA5, PSMA7, PSMC5, PSMC6, PSMD10, PSMD11, PSMD2, PTAFR, RAB11FIP4, RABIF, RAD51C, REL, RND1, RNGTT, RPS13, RPS15, RPS6KA5, SEC31A, SEH1L, SHC3, SKA2, SLC17A7, SNRPD3, TANK, THBS1, TLE4, TLN1, TNFAIP3, TPR, TRA2B, TRIB3, UBE3B, UPF3B, UQCRB, WNT1
